Paper: PMC9394232
Source: Rummagene, which extracts columns of genes from supplementary tables. Genes are given as human symbols even where the study used another organism, and not in the table's order.

Column: MOL2-16-3034-s001.doc-2-Gene1
Caption: corresponding annotation files were obtained from the Cancer Cell Line Encyclopedia (CCLE, https://sites.broadinstitute.org/ccle) (Table **S1**)  Fig. S1. The workflow of this study. Fig. S2. The genomic landscape between gemcitabine‐resistant and ‐sensitive samples classified by 28‐GPS in TCGA. Fig. S3. The differences in immune infiltration assessed by five algorithms. Fig. S4. Single‐cell annotation and copy number variation. Table S1. The PDAC cell lines used in this study. Table S2. The pharmacological data sets used in this study. Table S3. The composition of 28‐GPS  Click here for additional data file
Genes (8): CDH3 CEP55 DSG3 ERCC6L MFN1 NXNL2 SACK1A SENP2

Column: MOL2-16-3034-s001.doc-2-Gene2
Genes (13): ABCB4 C6orf58 CCND2 DISP1 IFFO1 IL27RA LAT2 LPXN LSM6 MCOLN1 RC3H1 TBXAS1 TTC13

Column: MOL2-16-3034-s001.doc-2-Gene1_1
Genes (10): AHSG BUB1 CDH3 CEP55 CYB561 DSG3 MBOAT2 NXNL2 SACK1A SLCO1B3

Column: MOL2-16-3034-s001.doc-2-Gene2_1
Genes (11): BRSK1 CLCN2 CYP27A1 GBGT1 GK5 GNPTG ITGAM MAN2B1 RPGRIP1 TATDN3 ZMYND15
